Source: Rummagene, which extracts columns of genes from supplementary tables. Genes are given as human symbols even where the study used another organism, and not in the table's order.

Genes (1058): ABCA1, ABCA4, ABCB4, ABCB6, ABCC1, ACACB, ACKR1, ACKR2, ACKR3, ACOX1, ACTL6A, ACVR1, ACVRL1, ADA, ADAMTS12, ADCY7, ADCYAP1, ADIPOQ, ADM, ADM2, ADORA2A, ADORA2B, ADRA1A, ADRA1B, ADRA1D, ADRB1, AEBP1, AFF1, AGER, AGPAT2, AGT, AGTR1, AHR, AIF1, AKR1B1, AKR1C3, AKT1, AKT2, ALB, ALDH1A1, ALDH1A2, ALDH2, ALDH3A2, ALOX15, ALOX5, AMBP, ANGPT2, ANXA1, ANXA7, AP2M1, APBB1, APOA1, APOE, APP, AQP1, AR, AREG, ARHGAP21, ARNT, ARNT2, ARSA, ASAH1, ASCL2, ASXL1, ASXL2, ATF2, ATF3, ATF4, ATG7, ATN1, ATP7A, ATP7B, ATP8A2, ATP8B1, AURKB, BAG1, BAP1, BAX, BCL2L11, BCL2L12, BCL3, BCL6, BCO1, BCO2, BCOR, BDNF, BID, BIRC5, BLVRA, BMP6, BMPER, BNIP3L, BRCA1, BRD2, BRD4, BRD8, BRMS1, BSCL2, BTG2, BTK, BTNL2, C1QA, C3, C3AR1, C5, C5AR1, C6, C7, C9, CALCA, CAMP, CARD9, CARM1, CAT, CAV1, CBFB, CBL, CCAR1, CCL2, CCL3L3, CCL5, CCN1, CCN2, CCN5, CCND1, CCR1, CCR2, CCR5, CD2, CD24, CD28, CD38, CD40, CD40LG, CD44, CD5, CD5L, CDH13, CDK1, CDK4, CDK5R1, CDK9, CDKN1A, CDKN2A, CDKN2B, CEBPA, CEBPB, CEBPD, CEBPE, CERS2, CFTR, CGAS, CHEK1, CHI3L1, CHUK, CIAO1, CIP2A, CKS2, CLCN5, CLDN7, CLEC11A, CLEC1B, CLOCK, CMA1, CNOT7, CNR1, COL18A1, COL4A3, COLQ, COP1, CORT, CPXM1, CR1L, CREB1, CREBBP, CREM, CRKL, CSF1, CSF1R, CSF2, CSF2RA, CSF3, CSF3R, CSHL1, CSNK1E, CST5, CTBP1, CTLA4, CTNNAL1, CTNNB1, CTSB, CTSS, CUX1, CX3CL1, CX3CR1, CXCL10, CXCL12, CXCL2, CXCL3, CXCL8, CXCR2, CYB5R4, CYBA, CYP1A1, CYP1A2, CYP1B1, CYP27A1, CYP2E1, CYP2J2, CYP3A4, CYP51A1, CYP7A1, CYP8B1, DAB2IP, DACH1, DBI, DCN, DDR1, DDX17, DDX3X, DDX5, DEPTOR, DES, DGAT1, DICER1, DKK1, DLL4, DNAH8, DNAJB4, DNAJB6, DNAJC3, DNASE2, DNMT3A, DNMT3B, DOCK8, DPP4, DRD2, DSP, DUSP1, DYNLL1, DYRK1A, DYSF, E2F1, E2F2, E2F3, E2F4, E2F5, E2F6, E2F7, E2F8, EBF1, EBF2, EBI3, ECSIT, EDN1, EDNRA, EEF1A2, EFEMP2, EGF, EGFR, EGLN1, EGLN3, EGR1, EGR2, EGR4, EIF2AK2, EIF2AK3, EIF2AK4, EIF3E, EIF4G2, ELAVL1, ELF1, ELK1, ELL2, ELOA, ELOVL5, ENG, ENTPD5, EOMES, EP300, EP400, EPAS1, EPHB1, EPO, ERBB2, ERBB3, ERBB4, ERBIN, ERCC1, ERFE, ERG, ERN1, ESR1, ESR2, ESRRA, ETS1, ETS2, ETV1, ETV6, EWSR1, EZH2, F10, F2, F2R, F3, F7, FABP1, FADD, FAM3B, FAS, FBLN2, FBN1, FBXW7, FDFT1, FECH, FES, FEV, FFAR1, FFAR3, FGF1, FGF10, FGF19, FGF2, FGF21, FGF7, FGFR2, FGFR4, FHL2, FLI1, FLT1, FN1, FOLR1, FOS, FOSL1, FOXA1, FOXA2, FOXA3, FOXC1, FOXD3, FOXG1, FOXM1, FOXO1, FOXO3, FOXO4, FOXP3, FRMD6, FST, FZD9, G6PC3, GAB2, GAPDH, GAST, GATA1, GATA2, GATA6, GCG, GDF15, GDF2, GFAP, GFI1, GFPT1, GIP, GJA1, GJB6, GLI1, GLI2, GLIS2, GLRX, GLUD1, GMNN, GNA12, GNA15, GNAI2, GNB1, GNB2, GPAT3, GPD1, GPS2, GPX1, GRN, GRP, GTF2B, GUSB, GZMB, H1-6, H2AZ1, HBB, HBEGF, HDAC1, HDAC2, HDAC3, HDAC4, HDAC5, HDAC6, HDGF, HEPH, HEXIM1, HGF, HIC1, HIF1A, HIF3A, HIPK2, HMGA1, HMGA2, HMGN1, HMOX1, HNF1A, HNF1B, HNF4A, HNRNPA2B1, HNRNPK, HOXA10, HOXA3, HOXA9, HOXB5, HOXC6, HOXC8, HOXD10, HOXD3, HRAS, HRG, HSD11B1, HSP90B1, HSPA4, HTT, ICAM1, ICMT, ID2, ID3, IDH1, IFI16, IFIH1, IFNA2, IFNAR1, IFNAR2, IFNB1, IFNE, IFNG, IFNL1, IFNLR1, IFRD1, IGF1, IGF1R, IGF2, IGF2BP1, IGFBP3, IGFBP4, IGFBP5, IKBKB, IKBKE, IKBKG, IKZF1, IL10, IL10RA, IL11, IL11RA, IL12B, IL13, IL15, IL17A, IL17RA, IL18, IL1A, IL1B, IL1R1, IL1RN, IL2, IL21, IL27, IL2RG, IL3, IL32, IL33, IL4, IL5, IL6, IL6R, IL7, INHA, INHBB, INS, INSIG1, INSIG2, INSR, IPMK, IRAK4, IRF1, IRF2, IRF3, IRF4, IRF5, IRF7, IRF8, IRS1, IRS2, ITGA11, ITGA4, ITGA5, ITGAV, ITGB1, ITGB2, ITGB3, ITGB6, ITK, ITPR2, JAG1, JAK1, JAK2, JUN, JUNB, JUND, KCNE3, KDM3A, KDM5A, KDM5B, KDM8, KDR, KEAP1, KIT, KITLG, KLB, KLF2, KLF3, KLF4, KLF5, KLF6, KLK4, KLK6, KNG1, KRAS, KRT17, KRT5, L1CAM, LAMA2, LAMA5, LAMC1, LBP, LCK, LCN2, LDLR, LEP, LEPR, LGALS3, LGR5, LHX1, LIF, LIPE, LMNA, LMNB1, LPL, LRAT, LRP1, LRP6, LRPAP1, LRRC8C, LTBR, MACROH2A1, MAP2K1, MAP2K4, MAP2K6, MAP3K1, MAP3K14, MAP3K3, MAP3K5, MAP3K7, MAP3K8, MAP4K4, MAPK1, MAPK14, MAPK3, MAPK7, MAPK8, MAPK9, MAPKAP1, MAPKAPK2, MAPT, MATK, MB, MBTPS1, MDK, MDM2, MECOM, MECP2, MED1, MED13, MED28, MED30, MEDAG, MEF2D, MET, MFSD2A, MIF, MITF, MKNK1, MLX, MLXIPL, MMP13, MMP14, MMP9, MOG, MOGAT1, MRTFA, MRTFB, MSC, MST1R, MSTN, MTOR, MTPN, MTTP, MUC1, MVP, MXI1, MYC, MYCBP2, MYCN, MYD88, MYOC, MYOD1, NAB2, NBEAL2, NCF1, NCOA2, NCOA3, NCOR1, NCOR2, NCSTN, NDRG1, NDUFA13, NEDD9, NEK6, NELFA, NELFB, NEUROG1, NFATC1, NFATC2, NFE2L2, NFIA, NFIB, NFIC, NFIX, NFKB1, NFKB2, NFKBIA, NFKBIB, NFYA, NFYB, NGF, NGFR, NKX2-1, NKX2-3, NKX3-1, NLRP12, NME1, NOD2, NODAL, NOS2, NOTCH1, NOTCH3, NOX4, NPAS2, NPC1, NPC2, NPPB, NQO1, NR0B2, NR1D1, NR1H2, NR1H3, NR1H4, NR1I2, NR1I3, NR3C1, NR3C2, NR4A1, NR5A2, NRAS, NREP, NRG1, NRG2, NRIP1, NSD2, NT5E, NTF4, NTRK1, NTRK2, NUPR1, NXF1, OGA, OLA1, OLR1, ONECUT1, ORMDL3, OSBPL8, OSCAR, OSM, OSMR, PADI2, PAF1, PARP1, PARP9, PAX3, PAX5, PAX7, PBRM1, PBX1, PBX2, PCYT1A, PDE6B, PDGFB, PDGFC, PDGFRA, PDLIM2, PDPK1, PDX1, PECAM1, PEX5L, PF4, PGF, PGR, PIK3CA, PIK3CG, PIK3R1, PIN1, PIWIL4, PKD1, PKM, PKP2, PLA2G2D, PLA2R1, PLAG1, PLAGL1, PLAU, PLAUR, PLG, PLK2, PLK4, PML, POLG, POLR2A, POR, POU2F1, POU2F2, POU5F1, PPARA, PPARD, PPARG, PPARGC1A, PPARGC1B, PPBP, PPIF, PPM1A, PPM1B, PPP1CA, PPP1R14B, PPP2R5B, PPP2R5C, PPP3CA, PPP3CB, PPP5C, PPRC1, PRAME, PRDM1, PRDM16, PRKAA1, PRKAA2, PRKAG3, PRKCA, PRKCB, PRKCD, PRKCE, PRKCI, PRKCZ, PRKDC, PRKG1, PRL, PROC, PROK2, PSEN1, PSEN2, PSMB9, PSMD4, PTEN, PTGER2, PTGER4, PTGS1, PTGS2, PTH, PTH1R, PTHLH, PTK2, PTPRE, PTPRJ, PTX3, PURA, QRFP, RABL6, RAC1, RAC2, RAF1, RALBP1, RARA, RARB, RARG, RARRES2, RASSF1, RB1, RBCK1, RBL1, RBL2, RBM5, RBX1, RC3H1, RCE1, RDH8, REL, RELA, REN, RET, RETN, RETNLB, RGS10, RGS2, RHO, RHOA, RHOJ, RICTOR, RIGI, RIPK2, RLN2, RNASEH2A, RNASEH2B, RORA, RORC, RRP1B, RTN4, RUNX1, RUNX2, RUNX3, RUVBL1, RXRA, S100A12, S100A6, S100A8, S100A9, S100P, S1PR2, S1PR3, SAA1, SAFB, SAMSN1, SASH1, SAT1, SATB1, SBDS, SCAP, SCD, SCGB3A2, SCUBE3, SDC2, SDHA, SELP, SELPLG, SEMA7A, SENP1, SERPINF1, SERPINH1, SETD2, SFN, SFRP1, SFTPA1, SGPL1, SIM1, SIN3B, SIRT1, SIRT2, SKIL, SLC13A1, SLC19A1, SLC25A13, SLC2A4, SLC9A3, SLPI, SMAD1, SMAD3, SMAD4, SMAD7, SMARCA4, SMARCB1, SMARCE1, SMO, SMOC2, SMPD1, SNAI1, SNED1, SNW1, SOCS1, SOCS3, SOD1, SOD2, SOX1, SOX11, SOX2, SOX3, SOX4, SOX9, SP1, SP2, SP3, SPARC, SPDEF, SPHK1, SPHK2, SPI1, SPP1, SPRY1, SPTLC2, SQSTM1, SRC, SREBF1, SREBF2, SRF, SRSF1, SRSF2, SRSF3, SRSF6, SSRP1, STAR, STAT1, STAT2, STAT3, STAT4, STAT5A, STAT5B, STAT6, STING1, STK11, STK40, SUB1, SUMO2, SUMO3, SUPT16H, SYK, SYVN1, TAB1, TAF1, TAF4, TAF4B, TAF5, TASP1, TBK1, TBL1XR1, TBX2, TBX20, TBX21, TCF3, TCF4, TCF7L2, TCL1A, TEAD2, TERT, TET2, TEX11, TF, TFAP2A, TFAP2C, TFEB, TFRC, TGFA, TGFB1, TGFB2, TGFB3, TGFBR1, TGFBR2, TGM2, THBS1, THBS4, THRA, THRB, THY1, TICAM1, TIMP1, TIRAP, TLE1, TLR2, TLR3, TLR4, TLR5, TLR7, TLR9, TMPO, TNC, TNF, TNFRSF1A, TNFRSF1B, TNFRSF8, TNFSF11, TNFSF12, TNFSF13B, TNFSF14, TNK1, TNNI3, TOR1A, TP53, TP63, TP73, TRAF2, TRAF3, TRAP1, TREM1, TREM2, TREX1, TRIM24, TRPS1, TRPV4, TSC1, TSC2, TSPO, TWIST1, TWIST2, TXN, TXN2, TXNIP, TYROBP, UBE2I, UCP1, USF1, USF2, VCAM1, VCAN, VDR, VEGFA, VEGFC, VEGFD, VGLL3, VHL, VIP, VIPAS39, VIPR1, VTN, WDTC1, WNT3A, WNT5A, WT1, XDH, YAP1, YBX1, YY1, ZBED6, ZBTB16, ZBTB20, ZC3H14, ZEB2, ZFP36, ZFPM1, ZMPSTE24, ZMYND10, ZNF106, ZNF521
Column: Table_2.xlsx-Supplemental_table_2-Supplemental_table_2_modulated_upstream_regulators_in_HFD_vehicle_vs_chow
Caption: changes related among others to lipid metabolism and inflammation (modulated upstream regulators shown in **Supplemental Table 2**)  Click here for additional data file

Genes (74): ACKR2, ALAS1, ARHGAP21, ATG7, C5, CCL22, CD14, CFH, CGAS, CREBBP, CSHL1, CYP27A1, CYP8B1, DNASE2, ELF4, ELOVL5, ERO1A, FABP5, FMO3, HMGCS2, HNF1A, HNF4A, HOXA10, HSPD1, IFNAR1, IFNB1, IFNE, IFNLR1, IL10RA, IL17A, IL1B, IL21, IL7, IRF9, LEP, LIFR, LPCAT3, MAPK7, MAVS, MEIS1, MESP1, MMP10, NOD2, NPM1, NR1H4, NR5A2, PBX3, PELI2, PHF19, PRL, PTPRT, RAPSN, RARB, RARG, REG3A, RNASEH2A, RORA, RORC, SAMSN1, SOCS1, STAP2, STAT2, STAT6, TBL1X, TBL1XR1, TET1, TET2, TGFB1, TICAM1, TLR3, TRHR, TRPV4, TXNIP, ZMPSTE24
Column: Table_2.xlsx-Supplemental_table_4-Supplemental_table_4_modulated_upstream_regulators_in_HFD_HC-24_vs_HFD_vehicle
Caption: changes related among others to lipid metabolism and inflammation (modulated upstream regulators shown in **Supplemental Table 2**)  Click here for additional data file

Paper: PMC8014004
